Paper: PMC12820973
Gene lists read by software from the paper's tables and supplementary files (Rummagene). Names were converted to human gene symbols, whatever the organism studied; row order is not kept.

Column: tx5c00312_si_001.pdf-1-Unnamed_0
Genes (24): BRCA1 BRCA2 CDKN1A CDKN1B CXCL8 DDB2 DDIT3 ERCC4 GADD45A GCLC GPX1 GPX2 JUN LIG1 MSH2 MYC NFKB1 NFKB2 OGG1 PARP1 RAD51 SOD2 XPA XPC

Column: tx5c00312_si_001.pdf-2-Unnamed_1
Genes (10): EHMT2 EP300 HDAC1 HDAC2 HDAC3 MBD4 MECP2 SETD2 TET2 TET3

Column: tx5c00312_si_001.pdf-80-Unnamed_0
Genes (10): GAPDH MB MLH1 MPG MSH2 MYOD1 RPL30 XPA XPC XRCC1
